Paper: PMC3849977
Source: Rummagene, which extracts columns of genes from supplementary tables. Genes are given as human symbols even where the study used another organism, and not in the table's order.

Column: 1755-8794-6-31.nxml--Gene
Caption: The HNA-**1**  Current nomenclature for human neutrophil antigens and corresponding genesFCGR3BNM_000570.4CD177SLC44A2NM_020428.3ITGAMNM_001145808.1ITGALNM_001114380.1
Genes (5): ITGAL, SLC44A2, FCGR3B, CD177, ITGAM
